Gene lists read by software from the paper's tables and supplementary files (Rummagene). Names were converted to human gene symbols, whatever the organism studied; row order is not kept.

Genes (5): GPC4 HS6ST2 TFCP2 YWHAZ SULF1
Column: mmc1.docx-3-Primer_Human
Caption: Supporting Tables S1–S4

Paper: PMC10200990
